Gene lists read by software from the paper's tables and supplementary files (Rummagene). Names were converted to human gene symbols, whatever the organism studied; row order is not kept.

Genes (30): BATF, BCL11A, BCL3, BCLAF1, BRCA1, CHD2, CTCF, EBF1, ELF1, GTF2B, IRF3, IRF4, MEF2C, MYC, NFE2, PAX5, POLR2B, POU2F2, RFX5, SMC3, SP1, STAG1, STAT1, TAF1, TBP, TCF12, USF2, WRNIP1, YY1, ZZZ3
Column: ncomms11101-s5.xlsx-TFBS_in_promoters_c-TF; ncomms11101-s5.xlsx-TFBS_in_promoters_e-TF
Caption: Supplementary Data 4This Excel file contains the ASB ‘collapsed' (_c) and ‘expanded' (_e) enrichment analyses in promoter regions for 40 TFs used in our database, including Fisher' s exact test odds ratios (OR), original (p) and Bonferroni-corrected (p.bon) p-values, the number of allele-specific SNVs (only ASB) and accessible non-allele-specific (control) SNVs (nonASB) both found and not found (!Region) in the gene region. ASB SNVs for each TF are contributed by different individuals. If either of the parents in the CEU trio is involved, ASB SNVs for NA12878 are not included. Those TFs with only ASB SNVs from NA12878 are annotated ‘1' under the column ‘NA12878 only'. ‘NA' is marked in categories where odds ratio cannot be calculated due to insufficient numbers in any of the last three columns

Genes (5): BATF, CTCF, EBF1, PAX5, YY1
Column: ncomms11101-s8.xlsx-ASB_motif-TF
Caption: Supplementary Data 7This Excel file contains the ASB SNVs that reside in TF motifs described in Kheradpour and Kellis69. The columns are respectively: chromosome (chr), 0-based start position (start) and 1-based end position of SNV (end), the reference (ref) and alternate (alt) allele, the frequencies of the reference (ref_freq) and alternate (alt_freq) allele in the position weighted matrix of the motif, the difference between these frequencies (diff_freq, with the reference frequency minus the alternate frequency), the motif identifier (motif), the transcription factor (TF), the individual sample identifier (indiv_TF) and the allelic ratio (allelicRatio). Under the column ‘motif' , the information is further delimited by “#” in this order: motif identifier (as defined in Kheradpour and Kellis), start position of motif (0-based), end position of motif (1-based), strand and position of SNV in motif. Allelic ratios at each SNV position are defined above, i.e. ratio of number of reference reads to number of alternate reads

Paper: PMC4837449
